Paper: PMC10000272
Source: Rummagene, which extracts columns of genes from supplementary tables. Genes are given as human symbols even where the study used another organism, and not in the table's order.

Column: GGN2-4-2200013-s004.xlsx-Sheet1-Unnamed_4
Caption: rare variants in ATP2C1 were identified in the IC/BPS cohort (see Tables S2 and **S3**)  Supplemental Table 3  Click here for additional data file
Genes (22): AARS1, ABCF2, ACTB, CHMP2A, DRAP1, EMC7, EXTL3, GAPDH, GPI, HMBS, KIFC3, LTAP1, PCGF2, PFDN1, PSMB2, PTDSS1, REEP5, SDHA, SGTA, SUMO3, VPS29, ZNF91

Column: GGN2-4-2200013-s002.xlsx-Sheet1-Unnamed_4; GGN2-4-2200013-s003.xlsx-Sheet1-gene_symbol
Caption: a list of 3803 housekeeping genes from Eisenberg et al.[ 25 ] (see Table **S1**)  Supplemental Table 1  Click here for additional data file
Genes (5): ATP2A2, ATP2C1, DCAF8, ENAM, SIX5
